Source: Rummagene, which extracts columns of genes from supplementary tables. Genes are given as human symbols even where the study used another organism, and not in the table's order.

Genes (34): CYP4F3, CXCR3, FDXACB1, RIPOR2, PADI4, MYO5C, NDRG2, NECTIN1, ACP3, GIMAP6, SESN3, SCAMP5, TMEM229B, KIF17, PGF, RIMBP3, ROPN1L, CXCR2, TARM1, MAP2K6, KCNK13, SIGLEC1, FLG, GUCY2D, AFF3, ALPL, EML6, SARS2, ENHO, PLD4, SYT6, SPNS3, NR2F1, FGD4
Column: mmc3.xlsx-Gene_lists-Unnamed_80

Genes (28): VWF, RELB, N4BP3, EGR2, ATF3, CYP51A1, GDF15, PIK3IP1, TNFAIP3, CD83, KYNU, FMNL2, PLXNA1, C5AR1, CHST2, CD40, CD9, CSF1, NFKBIA, IL1RN, LBX2, CD69, NAMPT, SGPP2, SGK1, MS4A7, FLT1, NFKBIZ
Column: mmc3.xlsx-Gene_lists-Unnamed_82

Genes (29): INHBA, IL4I1, MAFF, N4BP3, CD83, CYP51A1, FLT1, NAMPT, GPR68, MMP9, CSF1, CD9, EGR2, RGL1, MVD, NFKB2, GDF15, SGK1, CCL2, ZFP69B, VWF, IDI1, NFKBIA, TNFRSF9, ICAM1, MAFB, BBC3, CXCL8, CHST2
Column: mmc3.xlsx-Gene_lists-Unnamed_86

Paper: PMC11024925 (part 7 of 7)
